Gene lists read by software from the paper's tables and supplementary files (Rummagene). Names were converted to human gene symbols, whatever the organism studied; row order is not kept.

Genes (92): CACNG8 ITPR1 CACNG2 CAMK4 MAPK7 RAF1 RYR2 NPR1 PRKCG KCNJ6 KCNJ12 KCNJ9 CACNG4 CACNB3 CACNA1D CACNG3 CDKN1A CACNB2 RHOA ADCY8 PIK3CG CACNB1 KCNJ2 KCNJ5 JUN CACNA2D2 EEF2K KCNJ4 PPP1R12B ITPR3 ADCY1 PPP1R12A RYR3 KRAS EEF2 HRAS CACNA2D4 OXTR AVPR1A CACNG5 GNAQ CAMK1 MAP2K5 CACNA2D3 AVPR1B CACNB4 NFATC2 ADCY7 GNAS CCND1 PRKCA MAP2K1 NFATC4 ITPR2 NRAS CAMKK2 FOS ROCK1 PTGS2 CACNG1 ADCY6 PRKCB TRPM2 KCNJ14 ADCY4 EGFR MAP2K2 ADCY3 ADCY9 ADCY5 CACNA1S KCNJ3 CACNG7 NFATC1 CACNA1F NFATC3 MEF2C ADCY2 MYL9 RGS2 MYL6 RCAN1 OXT ROCK2 ELK1 CACNA2D1 SRC CACNG6 NPR2 CD38 RYR1 NOS3
Column: 41467_2019_8503_MOESM3_ESM.xlsx-kegg_gene_sets-oxytocinergic_pathway
Caption: pathway mRNA and modulate social behavior, were also of specific interest: A dopaminergic set (DRD**1**)  Supplementary Data 1

Genes (45): GNG10 DRD2 TH ATF2 ITPR2 GNG12 COMT SCN1A GNB5 CACNA1D GNB4 DRD3 DRD4 KCNJ5 ATF6B FOS ITPR3 GNG13 GNAS GNG3 GNAL DRD1 GNG11 DDC GRIA2 BMAL1 CACNA1C GNB1 KCNJ9 GSK3B GNG5 CACNA1B CACNA1A PRKCA GNB2 KCNJ6 ATF4 CLOCK KCNJ3 GNAQ GNGT2 GNGT1 GNG8 ITPR1 GNG4
Column: 41467_2019_8503_MOESM3_ESM.xlsx-kegg_gene_sets-dopaminergic_pathway
Caption: pathway mRNA and modulate social behavior, were also of specific interest: A dopaminergic set (DRD**1**)  Supplementary Data 1

Genes (70): SLC18A3 KCNJ4 GNB5 GNG10 KCNQ3 CACNA1C CACNA1S CACNA1B NRAS CAMK4 CREB1 GNGT1 CREB5 CACNA1D GNG3 ADCY9 PRKCB CHRNB2 KRAS KCNJ14 KCNQ1 GNAQ FOS JAK2 ADCY7 GNGT2 ITPR3 KCNQ2 KCNJ6 SLC5A7 GNB1 GNG11 GNG8 CHRNB4 CREB3 KCNQ5 ADCY6 ADCY1 KCNJ12 GNG4 CHRNA6 GNB3 GNG2 GNG12 CHRM4 ADCY3 GNG5 CHRNA3 KCNQ4 ITPR2 GNB2 ADCY8 GNA11 GNB4 ADCY5 ADCY2 CHRNA7 PIK3CG CHRM5 FYN KCNJ3 KCNJ2 PRKCG GNG13 ITPR1 MAP2K1 CHRNA4 CACNA1A ATF4 ADCY4
Column: 41467_2019_8503_MOESM3_ESM.xlsx-kegg_gene_sets-cholinergic_pathway
Caption: pathway mRNA and modulate social behavior, were also of specific interest: A dopaminergic set (DRD**1**)  Supplementary Data 1

Genes (51): CACNA2D4 GNG2 PPP1R12A KCNJ4 CACNA1C KCNJ2 GRIA3 GNB4 GNG8 SCN1A MAPK7 CAMK4 CHRM1 CACNA2D3 MEF2C CHRNA7 GRIA1 NPR2 CHRM2 GNGT2 DRD5 OPRM1 CAMK1 MYLK GRIA2 ADCY5 CACNB1 CACNB3 PTGS2 GRIN2B SLC18A3 GRIN2A ACHE PRKCB OPRK1 ADCY2 GNB1 CHRM3 CHRNA3 ADCY6 PRKCA OXT CACNG3 CALY ADCY7 KCNQ5 CACNA2D1 PRKCG CACNG6 KCNQ3 CACNA2D2
Column: 41467_2019_8503_MOESM3_ESM.xlsx-WGCNA_modules-module_1_aqua
Caption: pathway mRNA and modulate social behavior, were also of specific interest: A dopaminergic set (DRD**1**)  Supplementary Data 1

Genes (28): CACNG4 CAMKK2 CCND1 NRAS GNG12 RHOA GNG5 GRIA4 CHRNA6 GNG13 NFATC2 RGS2 CACNG8 RYR3 GNG10 BCL2 FYN RCAN1 EGFR CD38 EEF2 NFATC4 CACNG2 GNAL GNG4 OXTR ITPR2 CACNG1
Column: 41467_2019_8503_MOESM3_ESM.xlsx-WGCNA_modules-module_2_dark_blue
Caption: pathway mRNA and modulate social behavior, were also of specific interest: A dopaminergic set (DRD**1**)  Supplementary Data 1

Genes (23): GNG3 MAP2K1 KCNJ9 GNB5 MAP2K5 PPP1R1B KRAS TRPM2 KCNJ3 NFATC1 RYR1 GSK3A KCNJ6 CACNA1D MYL6 KCNQ2 CHAT ADCY1 CACNA1B SLC5A7 FOS ITPR1 OPRD1
Column: 41467_2019_8503_MOESM3_ESM.xlsx-WGCNA_modules-module_3_brown
Caption: pathway mRNA and modulate social behavior, were also of specific interest: A dopaminergic set (DRD**1**)  Supplementary Data 1

Genes (18): NFATC3 CACNA1A GNAQ CACNB2 EEF2K RAF1 NOS3 ATF6B CACNG5 CREB1 ATF4 PIK3CG KCNJ12 ELK1 CHRNB2 GNB3 GNA11 CACNB4
Column: 41467_2019_8503_MOESM3_ESM.xlsx-WGCNA_modules-module_4_yellow
Caption: pathway mRNA and modulate social behavior, were also of specific interest: A dopaminergic set (DRD**1**)  Supplementary Data 1

Genes (37): PPP1R12B KCNJ14 CHRNB4 CHRM4 CACNA1F AVPR1B ADCY8 NPR1 AVPR1A JAK2 HRAS CHRM5 CREB3 CACNG7 GNGT1 SRC JUN KCNQ4 MAP2K2 SLC6A3 GNAS GNG11 ADCY9 CREB5 ROCK1 ADCY4 ITPR3 CHRNA4 GNB2 CDKN1A KCNJ5 KCNQ1 CACNA1S RYR2 ROCK2 ADCY3 MYL9
Column: 41467_2019_8503_MOESM3_ESM.xlsx-WGCNA_modules-module_0_grey
Caption: pathway mRNA and modulate social behavior, were also of specific interest: A dopaminergic set (DRD**1**)  Supplementary Data 1

Paper: PMC6368605
